Paper: PMC6916453
Source: Rummagene, which extracts columns of genes from supplementary tables. Genes are given as human symbols even where the study used another organism, and not in the table's order.

Column: 13073_2019_702_MOESM1_ESM.xlsx-Table_S3A-Unnamed_1
Caption: IDIOM and MA studies, an average of ~ 5.3 variants per subject (Additional file **1**)  Additional file 1: Table S1. Number of classified variants in the Idiopathic Diseases of Human (IDIOM) study per participant. Table S2. Number of classified variants in the Molecular Autopsy (MA) study per participant. Table S3. A. Summary of the demographic characteristics and findings after re-analysis in the 51 cases of rare diseases from the Idiopathic Diseases of Human (IDIOM) study. Table S3. B. Summary of the demographic characteristics and autopsy findings after re-analysis in the 50 cases of sudden death in the young from the Molecular Autopsy (MA) study. Table S4. A. Annotation and classification of variants after re-analysis in the 51 cases of rare diseases from the Idiopathic Diseases in Human (IDIOM) study. Table S4. B. Annotation and classification of variants after re-analysis in the 50 cases of sudden death in the young from the Molecular Autopsy (MA) study
Genes (132): AARS2, ABCA4, ABCC6, ABCC9, ACADS, ACOXL, ADAMTS7, ADAR, ADCY5, ADRA1A, AMPD1, ATG2A, ATN1, ATRX, ATXN2, ATXN3, BBS10, BMPR2, BTD, CACNA1A, CANT1, CASKIN1, CBS, CCT6B, CD36, CFTR, CHD7, COL24A1, COL6A3, COQ8B, CPS1, CPXM2, CRYBA2, CYBA, CYP27A1, CYP7B1, DAGLA, DCDC1, DOCK3, DST, DUOX2, ENPP2, ERCC2, F5, FANCA, FGFR3, FGG, FKRP, FLNA, GALC, GBA1, GIMAP8, GPSM2, HCN4, HEXB, HHAT, IDUA, IFIH1, IFT43, INPP5E, KAT5, KCNB1, KIF18B, KRT4, LAMA2, LBR, LYST, MCCC2, MCPH1, MECP2, MLH1, MMP9, MST1R, MUSK, MYH7, MYO15B, MYO7A, NDUFV1, NKX6-2, NOTCH3, NRIP1, PALM2AKAP2, PCNA, PCNT, PHF6, PI4K2A, PKD1L1, PKHD1, PMM2, POLG, PP2D1, PRDM11, PRKD1, PRRG3, RAI1, ROS1, RPAP1, RPL5, RYR2, SCN5A, SCN7A, SCN9A, SERPINA1, SGCA, SH3TC2, SLC25A46, SMAD6, SMARCAL1, SPRY4, ST14, STAB1, SZT2, TANGO2, TDG, TIMM22, TLN2, TMIE, TP53, TPCN1, TRDN, TRIT1, TRMT10A, TTN, TUBGCP4, TXN2, TYRO3, UBE3B, UPP1, WASHC5, WIF1, XYLT2, ZSWIM2

Column: 13073_2019_702_MOESM1_ESM.xlsx-Table_S3B-Unnamed_2
Genes (74): AKAP9, ALMS1, ANK2, ATXN3, CACNA1C, CACNA1D, CACNA1S, CACNB2, CAVIN4, CFI, COL1A1, COL5A2, COQ4, CTNNA3, DHCR7, DMD, DPP6, DPYS, DSG2, DSP, DUSP6, EMD, EYA4, FOXF1, FPGT-TNNI3K, GAA, HCN1, HCN4, HMBS, IGHMBP2, INPP5J, JUP, KCNE4, KCNJ5, KCNQ1, LAMA4, LDB3, MUTYH, MYH6, MYH7, MYL2, MYLK2, NEBL, NEXN, NHERF1, NOS3, NOTCH1, PHGDH, PKP2, POLG, PRICKLE1, PROC, PSEN1, PSEN2, RBM20, RIGI, RLN3, RYR1, RYR2, SCN10A, SCN4A, SCN5A, SCN9A, SELENON, SLC12A3, SOS1, SYNE1, TGFB3, THBD, TMEM43, TRPM4, TTN, TTR, ZFPM2

Column: 13073_2019_702_MOESM1_ESM.xlsx-Table_S4A-Unnamed_7
Genes (21): ABCC9, ADGRG4, CYP27A1, DAGLA, DST, ENPP2, FLNA, KCNB1, KIF18B, LYST, MECP2, MST1R, NRIP1, PCNA, PHF6, PRPS2, RYR2, SMARCAL1, TDG, TIMM22, WIF1

Column: 13073_2019_702_MOESM1_ESM.xlsx-Table_S4B-Unnamed_4
Genes (22): ATXN3, CACNA1S, CACNB2, COL5A2, DSG2, DSP, FPGT-TNNI3K, HMBS, JUP, KCNJ5, MYH7, MYL2, PROC, PSEN2, RBM20, RYR2, SCN10A, SCN4A, SCN9A, SELENON, SYNE1, TMEM43

Column: 13073_2019_702_MOESM1_ESM.xlsx-Table_S4B-Unnamed_6
Genes (25): AKAP9, CFI, CYP3A4, DMD, DSP, HCN4, IGHMBP2, JUP, MT-ND1, MYH6, NDUFV1, NHERF1, NOTCH1, PKP2, PRICKLE1, RYR2, SCN10A, SCN9A, SLC12A3, TGFB3, THBD, TMEM43, TRPM4, TTN, TTR
